Gene lists read by software from the paper's tables and supplementary files (Rummagene). Names were converted to human gene symbols, whatever the organism studied; row order is not kept.

Genes (5): GRP, UBC, NPC1, MSC, STS
Column: v1.xml-Table_1-Model

Paper: PMC3154698
